Gene lists read by software from the paper's tables and supplementary files (Rummagene). Names were converted to human gene symbols, whatever the organism studied; row order is not kept.

Genes (6): GDF11, CCL11, GHRH, IGF1, IGF2, B2M
Column: v1.xml-Table_1-Factors

Paper: PMC5172605
